Paper: PMC6945203
Source: Rummagene, which extracts columns of genes from supplementary tables. Genes are given as human symbols even where the study used another organism, and not in the table's order.

Column: mmc1.xlsx-Sheet1-Gene_Name
Genes (201): ABCB6, ABCF1, ACAT1, ACOX1, ADAM17, ADSS2, AIMP1, ALKBH5, ALPL, API5, ATL3, AURKA, AURKB, BAIAP2, BCCIP, BCKDHA, BRI3BP, BUD31, CARS1, CAST, CCDC86, CCNB1, CD151, CDCA8, CDV3, CHD4, CHMP1A, CHTOP, CIRBP, CLUH, CNTN1, CPNE8, CREM, CTH, CTNNB1, CTSA, CTSB, CTSL, CYB5R1, DDX19A, DDX41, DEGS1, DERL1, DFFA, DHCR7, DHX38, DNAJC4, DNAJC7, DOCK6, DRG1, EDF1, EIF4H, ENY2, EPPK1, EPS8L3, ERAP1, ERCC6L, ESF1, FIP1L1, G6PD, GANAB, GNG12, GOLPH3, GOSR1, GRN, GTF2F2, H1-0, H1-10, H1-2, H1-3, H1-4, H1-5, H2BC26, H3C1, H3C15, HLA-C, HLTF, HMGN3, HNRNPC, HPDL, HSBP1, HSPA8, IFIT1, IMMT, INCENP, IRF2BP2, ISG20, ITGB5, KDELR1, KDM2A, KDSR, KIF11, KIF23, KIF3B, KPNA2, LACTB, LAMA5, LAMTOR5, LASP1, LDLR, LEMD3, LOXL2, MACF1, MAK16, MAPK1, MDC1, ME3, MEAK7, MED1, MED30, MFN1, MRM3, MRPL4, MYO19, NBAS, NELFB, NLE1, NLN, NRM, NT5E, NUDCD1, OXSR1, PBRM1, PBXIP1, PCK2, PEX11B, PGP, PHF3, PLBD2, PLK1, PODXL2, POLR1A, PPP1R14B, PRC1, PRKCA, PRRC2C, PWP2, PYGB, QPCTL, RBM19, RCN3, RELA, RHOC, RIN1, ROCK2, RPA3, RPS29, RSF1, S100A11, SAMHD1, SARNP, SCAF8, SCML2, SEC16A, SEPTIN11, SH3BGRL3, SHCBP1, SLC16A6, SLC25A10, SLC35E1, SLC6A6, SMIM11, SNIP1, SNRPE, SPOUT1, STX18, STX4, TALDO1, TAX1BP3, TEFM, TES, THOC3, THOP1, TIMP4, TK1, TMEM167A, TMEM41B, TMF1, TNS3, TOMM34, TOP2A, TPX2, TRAM1, TRIM25, TSLIG1, TSR1, TTYH3, TUBG1, UBQLN4, UCHL3, USP30, USP47, UTP11, VMA21, VMP1, WDFY1, WDR77, YME1L1, ZC3H4, ZNRD2, ZRANB2
